Paper: PMC8387919 (part 1 of 3)
Gene lists read by software from the paper's tables and supplementary files (Rummagene). Names were converted to human gene symbols, whatever the organism studied; row order is not kept.

Column: mmc2.xlsx-ST2_NEUROG3_binding_sites-Unnamed_12
Caption: Multimedia component 2
Genes (599): VAV3 SMAD9 ACTL6A DDC LMX1B FEM1A ERN1 ZSWIM9 GPR142 SPSB3 RSPH10B ATP6V1G2 RELL1 HRH1 ADCK1 ACTR1A ELK3 RUNX1T1 NID1 PHF12 VAV2 MXD1 WBP1L KLF13 RSAD2 CLDN5 SLC2A8 PXDN SENP2 SPTBN4 PLA2G6 GARIN6 TMEM45B SIN3A TMEM74B RANBP3 CEP170 CLTA USF1 DNAJB1 BSDC1 SLC51B PCSK1 MRPL34 GPR61 CERKL MPV17L2 NAIF1 COA8 RFX1 MSMO1 YJU2B RCC1L TOB1 CNIH3 TOX2 PTPRS AKT2 SLC28A3 KCNMA1 RSU1 KMT5C DMAC2L MYL11 CCDC9 CLEC4G E4F1 SCG2 NUCKS1 PRADC1 NAV3 HAPSTR1 MCPH1 PHC2 FBXO46 ARHGAP22 NEMP1 QDPR AKT1S1 CHST9 NPAS3 SORBS2 ABCC8 PLAUR EIF2AK3 HEXIM2 COQ10B CD40 AKAP8L CAMTA1 TACC2 COX7A2L ABHD13 MTFP1 ZBTB5 NCS1 ZC3H7A PER1 ASS1 ARAP1 JUP WBP2 HSPA1B RRM2B EPHA4 DOK3 INTS4 TERF1 ARRDC4 FAM184A CCDC159 BEND5 ARID4A ADAMTS15 AUTS2 CCDC61 FAM117A OR2T1 FBXL19 RUMY1 STOML3 RABGAP1L ZBTB18 TMED1 RUMY4 ESYT1 SOX4 TXLNG FEZ1 DOCK5 TOB2 FGD4 PLB1 NPTX2 KIF26B OSBP OPA3 TXNL4B CHD7 IMPG1 ANKRD50 MRPS30 MYH9 ANKHD1-EIF4EBP3 NEURL1B CALCOCO1 ZNF608 CACNB2 FMNL2 FDXR SLC16A8 CAMKK1 EXOC7 LMX1A PCM1 MGST2 RAPGEF1 PRKCSH OTUD5 MYADM MTUS1 PCNX3 ZBTB7C PIP4P1 TMEM61 MPND PSMD8 ITGA1 SERTAD1 FTCD SLC8A1 PPP1R10 RALGAPA2 RPS11 TIMM44 FAXC BABAM1 GLYATL1 CACNA1A SYT13 SETBP1 SLC39A11 RBM15 UBE2QL1 KDM6B POLR1A UBE2E3 ZNF140 KCNA3 CCDC190 ST18 TYW1B INPP4B FBRS ROBO1 PPP1R14C PFKFB4 NSMAF TRAPPC6A PLA2G1B ATG7 PI15 COPZ1 FGD6 TMEM131 CNOT3 ADGRF3 BCL10 KLHL29 DRC3 TCERG1 TACC1 ZNF564 DNM2 CRACDL SMIM23 NPY4R KCTD9 ZNF414 MYO18B ZFAND4 ZNF157 CNOT1 YPEL2 ASIC2 STRIP1 SPMAP2 GATAD2B CCDC33 EEF2KMT QTMAN CXXC1 BPGM SKA2 GSTZ1 TMEM132B POLR3A AP2A1 SYNPR ABCB8 ZNF687 RAB11FIP4 CACNA1E EVI5L SPAG7 VMAC FARP2 SLC44A3 ELOC MBP TPCN1 KLHL26 TXNDC9 LIN37 PDE10A RAB11A VPS35L ZCCHC13 RAB5B SRFBP1 SCN10A TOX3 SPAG9 HNRNPUL1 GPRIN3 JOSD2 TLE1 C11orf87 PITRM1 DERL3 C14orf132 DCAF7 NOL6 GTF3A CBFA2T2 IYD CHRNB4 LRPPRC RGS9 TLE4 KIF16B TOMM40 BAIAP3 C1QL1 CCDC146 RPL18A GLT8D2 BRD3OS MON1B RABL3 OARD1 SPACA1 FOXN2 SLC25A42 CDC25B BCOR AOC1 C4orf17 PPM1B TFDP1 MCHR1 PPIF RNF128 KCTD16 GCK BORCS5 NLK PPP1R2C HBP1 TSPAN5 MSRA HNRNPC PPP1R3A MCM3 AGT RAB2B MYO10 NFATC2IP ERP29 GET3 COMP YPEL5 DDX20 SRRM4 DRC10 LARS1 CHN1 DLST SERINC2 TOX ING1 TMEM143 ETS2 NUMB PEX16 CCNK CNOT12 ALDH6A1 RETN ATP6AP2 CCDC88B ORC4 FIG4 TPGS1 TMEM53 PWWP2A PDHX RRAS HS3ST3B1 KHSRP TENT5A GSK3B PPL STAM2 SHC2 NEUROG3 SRSF5 TBC1D2 ANGPTL2 ENOX2 SIX5 TESK2 MDC1 ULK4 ATP5MC1 SLC25A19 LRRC74B CSNK1G3 FTO GLI2 AGPAT1 MEA1 PAF1 FABP2 SLC30A8 PSME3IP1 KIF4B SEMA6D GFRA1 MEGF8 MTMR4 CTSF TTF2 PPP6R3 TMBIM6 CRISPLD1 GGPS1 BTC PIM1 CDKAL1 SLC36A1 CALM2 CD99L2 ZNF444 LDLRAP1 AMER3 FAM107B BBIP1 ZCCHC2 NDUFAF6 PPME1 ZNF331 BMP4 PRR23E TMX1 GAD2 C19orf81 TNNI3K ELP4 AFG3L2 GATAD2A FOXP1 ANAPC15 RNF8 EMSY KANK1 NKX2-2 E2F3 TDRKH MYCL FAM13A CLMP GPM6A GPR108 MBOAT7 KAT6B FBXO31 PTP4A3 GOLGB1 MLXIPL RRP9 NRL RPL38 CUTA TAC1 ATG9A RINL TOMM7 AGFG2 FAT3 ATP2B4 HNRNPL TBCC DCTN4 LRRC45 RAB35 GATA4 TOR2A PHLDA1 JPH2 STMN1 KLHL2 ACTMAP CYP2J2 TNRC6C COMMD9 STXBP5L PAX4 GSK3A MOB1B GOLPH3L KATNB1 RPS6KA5 TBC1D1 CELF3 AURKAIP1 YBX1 CCSER2 SCOC CISD1 ILF3 HDGFL2 RPS6KA2 WBP1 PABPN1 SNRPD2 TTLL6 SCN8A ABHD17B CHD8 MMACHC MEAK7 ACTL7B DISC1 COPE PRMT1 NECTIN1 BICD2 ZC3H12C MAP3K14 XBP1 GINS4 ERICH3 ACOT8 CAPZB TRMT9B ELL MAP3K3 CKS2 ETV5 GCDH OLFML2B ZNF682 WDFY2 NMUR2 IP6K2 CHRNA4 KIF19 TRAK1 SLC18A2 BBS12 HEATR5B USP1 ZNF138 FBXO24 RGS4 CCDC85C RTN4 FHIP1B SP1 EIF3L BOD1 ZNF703 CDK14 ALLC PDCD6IP SDR39U1 STIP1 RIMBP2 MED19 KCNK16 CYTH2 AP3D1 KIZ ASXL3 PRICKLE2 SF1 KSR1 GRK6 FAM185A SPRED2 ZBTB20 CIC LTBP2 KLHDC8A EEF1G SERTAD3 SOX5 PJA2 CACNA1C GTPBP1 CORO2B TNFAIP1 CMTM8 SOCS1 OS9 HEPACAM2 ZNF596 NFE2L1 CACNA2D1 PSCA KLHL28 MORF4L2 C1QL3 CHGA C1QTNF5 ZNF143 PDE2A PTMS NEU1 LRP1B TMCO2 COL22A1 RPS19BP1 ANKRD11 DUSP10 SPATC1L DCAF4L2 ARC FHL5 NEUROD1 SRGAP2C SEC11C BRD2 IFT27 SESN3 LENG1 SMPD3 PAIP2B MSANTD4 XYLT1 MRPL58 ATP9A CELF5 PHTF2 JARID2 SLX1A SUSD2 PPP2R1A

Column: mmc2.xlsx-ST2_NEUROG3_binding_sites-Unnamed_13
Caption: Multimedia component 2
Genes (600): ERICH3 DOCK5 RRP9 GATAD2A ZC3H12C CUTA DDC PPP1R2C FHIP1B SCOC TBC1D2 PPP2R1A CISD1 MRPS30 TNNI3K TMCO2 PAF1 RSAD2 SESN3 AGFG2 GLI2 SPAG7 YPEL2 MYCL RBM15 PPP1R3A PEX16 C1QTNF5 EIF3L CALCOCO1 SEMA6D CACNA1E GOLPH3L BORCS5 MRPL58 AURKAIP1 PRICKLE2 FBXO24 KLHL26 STIP1 ATP2B4 CHN1 TXLNG RUNX1T1 FAM13A PLB1 FTCD BRD2 CHGA CXXC1 NEUROD1 ASS1 ERP29 SEC11C E2F3 GPM6A KATNB1 SHC2 SERINC2 MDC1 CCDC33 VMAC ZNF143 PPME1 MYADM TMEM143 SLC39A11 RAB35 VPS35L PITRM1 NEURL1B AKT1S1 RETN ALDH6A1 TRMT9B LIN37 EXOC7 SLC16A8 AMER3 PDE2A ZNF682 C1QL3 STOML3 BAIAP3 ILF3 ANKHD1-EIF4EBP3 DDX20 PCSK1 RSPH10B KLHL29 JPH2 TPGS1 SKA2 ATP5MC1 MED19 PHC2 NMUR2 RNF8 ZNF414 DRC10 SERTAD1 WBP1 STAM2 TOMM40 RFX1 NECTIN1 NDUFAF6 SOX5 FIG4 BSDC1 TCERG1 TBC1D1 KIF4B TLE1 HS3ST3B1 CHRNA4 SUSD2 GSK3B RAB11A ATG9A NUMB SLC25A42 CAMTA1 TOB2 SDR39U1 AKT2 ZCCHC2 LENG1 STMN1 SCN8A NAV3 KLHL28 FAXC KMT5C HEXIM2 OS9 PSME3IP1 KCTD16 TMEM74B AUTS2 ZBTB20 SYNPR KANK1 CAPZB NEU1 TACC1 SLC2A8 IP6K2 SLC51B TERF1 CELF5 EEF2KMT GCDH MRPL34 ZNF140 FMNL2 DERL3 TXNL4B LMX1A TESK2 ELOC CDKAL1 OARD1 PAIP2B GPR61 USF1 SYT13 PLA2G1B SLC44A3 LARS1 DCAF4L2 ZNF687 C1QL1 C14orf132 NCS1 TNFAIP1 PWWP2A ZCCHC13 SRGAP2C YBX1 TACC2 PDE10A YPEL5 RABL3 TENT5A RNF128 SLC30A8 PHF12 JUP TMEM45B CAMKK1 NEMP1 ERN1 TOX3 ACOT8 CRACDL PABPN1 ATP9A MORF4L2 DMAC2L COMP NEUROG3 INPP4B RALGAPA2 TMED1 COMMD9 TOX2 MLXIPL CACNA1A NFE2L1 GGPS1 CBFA2T2 DCAF7 ATP6V1G2 NAIF1 CHD7 LTBP2 ULK4 CNOT1 PRKCSH ZNF157 PJA2 LMX1B ING1 PTPRS TDRKH SRSF5 TOB1 CACNB2 CDC25B MSANTD4 NLK ETV5 FABP2 MYH9 OPA3 ORC4 CNIH3 CMTM8 CACNA2D1 HNRNPL LRRC74B CHD8 PHTF2 ETS2 FBXO31 MTMR4 RAB11FIP4 RRAS CACNA1C TMX1 KLF13 KIF19 AGPAT1 MCPH1 ZNF608 BTC SIN3A PHLDA1 DOK3 ANAPC15 KIF16B MOB1B RPL18A CCDC159 IFT27 FTO VAV2 CCDC85C TRAK1 ESYT1 TTLL6 PRR23E KSR1 ATP6AP2 SF1 POLR2J2 MPND ARHGAP22 MEGF8 MBP ADAMTS15 GAD2 PSCA RAB2B SLC36A1 MTUS1 SLC8A1 E4F1 HSPA1B CALM2 RELL1 MYL11 MMACHC CD40 EVI5L NRL UBE2QL1 PCNX3 RAPGEF1 ARID4A SCN10A ANKRD11 RRM2B RUMY4 ACTR1A ZSWIM9 UBE2E3 SPTBN4 ARAP1 RIMBP2 ACTL7B OTUD5 BICD2 SMPD3 GFRA1 GRK6 LRP1B RPS6KA2 IYD EIF2AK3 XBP1 AP3D1 DISC1 KCNK16 TOMM7 FBXL19 POLR3A C4orf17 TMEM61 SLC25A19 GOLGB1 KLHDC8A HEPACAM2 GATAD2B IMPG1 PLAUR HNRNPC CKS2 ANKRD50 CORO2B NKX2-2 NID1 CLDN5 JARID2 ZNF331 ZBTB5 MTFP1 PTMS TOR2A ELL TMEM53 RPS6KA5 GSTZ1 CERKL PSMD8 CCDC9 CD99L2 WBP1L BMP4 CEP170 CLEC4G FBRS ZFAND4 SMIM23 ST18 HEATR5B SOCS1 PLA2G6 TYW1B DNAJB1 BEND5 TOX WDFY2 CCNK FEM1A SPMAP2 SORBS2 BCOR MYO18B MEAK7 VAV3 GPR108 HNRNPUL1 TBCC CIC PPM1B STXBP5L RGS9 EMSY PPP1R14C HRH1 ATG7 SNRPD2 SIX5 CLTA PRADC1 TLE4 COPE ELK3 OLFML2B COL22A1 PIP4P1 SERTAD3 RAB5B MGST2 SRRM4 DNM2 ADGRF3 TMEM132B TSPAN5 CCDC61 CYTH2 PFKFB4 KIZ COA8 CCDC190 C11orf87 GET3 RPS19BP1 ABHD17B SOX4 RTN4 PPP6R3 FOXP1 ZNF444 RGS4 MCHR1 ELP4 MCM3 KCTD9 ARRDC4 PXDN ADCK1 PTP4A3 RSU1 NOL6 FAM117A SMAD9 ASIC2 ITGA1 PPIF RINL ACTMAP NPTX2 CELF3 CHRNB4 RUMY1 OSBP KIF26B GTF3A QDPR GTPBP1 MAP3K3 CNOT12 BRD3OS PDHX ABCC8 PPP1R10 AP2A1 NFATC2IP EPHA4 GPRIN3 ZNF138 CYP2J2 TRAPPC6A INTS4 FARP2 MINDY4B PDCD6IP HAPSTR1 HBP1 DRC3 MON1B RPL38 ENOX2 TTF2 SPSB3 DCTN4 SPAG9 ZNF703 KCNA3 ANGPTL2 PER1 BBIP1 COQ10B USP1 FAM185A FAT3 DLST BBS12 NPY4R TXNDC9 PRMT1 GCK COPZ1 FGD4 CDK14 BCL10 TPCN1 RANBP3 SENP2 ROBO1 FHL5 POLR1A PIM1 COX7A2L TIMM44 PCM1 SLC18A2 ABHD13 CLMP KCNMA1 GLYATL1 ALLC WBP2 OR2T1 ZBTB7C ARC PPL PAX4 SPATC1L MXD1 FAM184A LRRC45 ASXL3 CRISPLD1 GSK3A KAT6B TFDP1 BABAM1 CTSF STRIP1 KLHL2 BPGM JOSD2 CCSER2 CSNK1G3 CCDC146 SLC28A3 NUCKS1 TNRC6C RABGAP1L PI15 NSMAF ZNF596 FDXR DUSP10 MPV17L2 GLT8D2 GINS4 TMBIM6 CCDC88B XYLT1 RCC1L YJU2B SP1 FOXN2 CNOT3 GATA4 C19orf81 LDLRAP1 CHST9 ABCB8 MYO10 FBXO46 ZC3H7A TAC1 QTMAN MAP3K14 SRFBP1 AGT BOD1 TMEM131 NPAS3 EEF1G HDGFL2 KHSRP LRPPRC RPS11 SCG2 GPR142 FAM107B SETBP1 KDM6B FGD6 MBOAT7 AFG3L2 MSMO1 ACTL6A AOC1 AKAP8L ZNF564 ZBTB18 MSRA SPRED2 SPACA1 MEA1 SLX1A GARIN6

Column: mmc2.xlsx-ST3_Genes_assigned_to_peaks-Unnamed_6
Caption: Multimedia component 2
Genes (1255): RPS19BP1 FRMD4A SPTBN4 C2CD3 ERP29 MPND IRX5 PIP4P1 SDK2 ABHD17B CD83 CD40 MLXIPL TTC7B CSTF3 RAB11A SCAF1 CCDC146 IL15 PPIAL4F RUMY4 ADARB2 CAPN9 EPCAM VAV2 FAT4 TMED1 CECR2 NAV3 NFE2L1 PHC2 KLHDC8A CCDC88B KIF26B PDGFRL YPEL5 COPE PAF1 AXIN2 WDR7 BPGM CACNA2D1 TMEM70 SNX19 DACH1 CHGA TP53INP1 TRIR ABCC8 DDX49 ZNF280B POMT2 NRL AHCYL1 THBS1 PDLIM3 NDUFA11 GPR63 NPVF KRR1 TACR1 AOC1 CTSF PCLO CADM4 MAP3K11 USP1 EIF2AK3 RRM2B ELL2 PARD3 NTNG1 ARL4D BBIP1 COPRS CALCOCO1 TBC1D10B IMMP1L GLI2 LRP5 PAX1 CCSER2 FMNL1 PXDN LRP1B SEC11C CDK14 KIF6 YKT6 FOXA1 SLC2A8 SLC5A7 DISC1 CES5A SLC7A4 MCPH1 TAC1 AGT CCDC85C WDR26 ANKHD1 COMMD9 MCHR1 YPEL2 BAIAP2L1 COLEC11 STT3A CASK PFKP PTER MVB12B IFT20 SIPA1L2 LYZL1 PLXNA1 ZNF596 TMEM184B LRP8 RUMY3 PPP1R14C CLEC16A ABCB8 ELK3 SLC8B1 PPL CDKL1 FMNL2 CXXC1 CERKL PPP1CB SAMD9L TPRA1 RRP9 TSEN34 MBP LIN52 FHL5 RHEB CDCA2 IYD CBFA2T2 PCNX3 IFT27 ARGLU1 LRGUK E2F3 VWA3B GSK3A TPCN1 TMEM132B NR2E3 HNRNPC NFATC2 ZNF138 SH3PXD2B ALLC NEK6 ELL GCDH JUP NBPF12 KPNA6 EFEMP1 KCTD16 CLPB LARGE2 TRAPPC6A ARL6IP6 DLL1 MRPL34 ZFP64 IRX4 ZNF703 CELF5 PPP2R1A TMEM53 OTUD5 TMEM205 FGFR1 BICD1 CDKAL1 NFKBIL1 HS3ST3A1 GPAT4 BSND RNF8 SLC25A17 CFAP65 CDK17 TMUB2 GPATCH11 KCNK16 ENOX2 TOMM40 PCM1 KCNK9 TMEM51 B3GNT7 MRPL58 CD53 EXOC4 POLR1A COL6A5 MYO18B ABHD13 PAX4 PTBP2 SLC25A42 SRRM4 AZGP1 ANGPTL2 SLC15A4 ZFAND4 ERMARD RAP1GAP2 FGD4 RGS16 NRXN3 LRRC32 AREG RPS11 AGFG2 IRX3 C1QL3 GK3 ZNF484 IPMK RAB12 LAX1 JADE3 TMCO2 QPCTL FIGNL1 FBXW11 SYT3 SMAD2 OSBP ANGPT2 SERTAD1 RPS6KA2 NOL6 MAP3K3 CACNA1C KIF16B ATP2B1 TOB1 ARVCF ADGRB1 SARDH STMN1 PDE2A CACNB2 CHD1 ZBTB43 GPR148 ADAMTS9 SRGAP2 LY6K LTBP2 CCT7 DDA1 MYL11 AACS BTBD17 SIPA1L3 ZSWIM3 GULP1 SYNPR MMP16 VPREB1 FAR2 MEGF8 TOR2A ARMC9 EPHA4 PTGES2 GLYATL2 CDH22 MBOAT7 LRRTM1 RFX3 TIGD2 FBXL19 FAM184A CASTOR2 RPGRIP1L BABAM1 DLC1 SRGAP2C STXBP2 BLOC1S3 APBB1IP FOXA2 MYO1F PER1 AKIRIN2 RETN BBS12 MBD5 TPTE NETO1 ERN1 KLC1 RFX1 SLC6A6 LRRC53 PSCA GLRX5 CFAP157 NEUROG3 ETNK1 IER5 SLC28A3 ARRDC4 PLA2G1B GPR108 THSD4 SPATA19 GRIA1 CUTA MTMR1 LARS1 PRPH2 ZC3H7A DERL3 SLC39A11 ATP6V1H CNN3 SENP2 TRIQK TMEM39B TP53I11 MEA1 CARD8 DMAC2L ALDH6A1 CAPS ATP9A CISD1 CORO2B KCNU1 ARID4A ZNF414 MICALL1 GTPBP1 SHKBP1 MMACHC CCZ1 NSUN2 SEZ6L GFRA1 AMIGO1 SUGP1 SPATC1L PRDM11 WDFY4 STXBP1 SH2D3C TSKS BEND5 DNM2 TLE3 C14orf132 CDH18 NECAP2 HNRNPL PJA2 NAP1L5 STXBP5L VAV3 PTS ATAD2B CELF4 SUSD6 FUBP3 NSMAF IRX1 CCDC61 SLC44A3 MYCL SP2 ST18 PDE10A LRIG3 KIAA1328 PDLIM7 MTFP1 ATP6V1G2 PCDHGC5 BTG1 CACNA1A RPS6KA5 STAM2 TDRKH OARD1 CCER1 SDCCAG8 RIMBP2 MED19 KLHL14 PSMB1 GCK PAQR3 KLHL26 LDB2 SKA2 FBXO46 BARX2 OR1D5 CNOT1 SMIM30 POLE4 PDE5A PPP1R2C SERINC2 ZSWIM9 CLDN5 STAP2 ABCG8 EGLN3 FDXR MARCKS EEF2KMT GGPS1 BOD1 FGD2 VPS35L MSANTD4 CCL2 CD99L2 SLC30A8 MYL7 FOXP1 MYO10 TNRC6C AUTS2 RALGAPA2 C2CD4C CADPS TACC1 EXOC7 TLE1 TNFRSF11A MID1IP1 GNRH1 USP11 ATG7 WSCD1 CCDC91 HCFC2 RUMY2 HNRNPUL1 SPRED2 KDM6B ARHGAP27 JPH2 PIK3C3 SDHAF3 FIG4 KRABD4 NFATC2IP FBXO25 SIX5 MAP3K14 AFG3L2 SPSB3 CRTC1 ZBTB8B CCDC33 MSMO1 KLHDC4 STT3B BICD2 FBXO31 KMT5C GLIS3 TOMM7 GPT2 TECR ITGA4 ATP5MC1 KCNB2 INPP4B NEMP1 MGST2 PLET1 MYADM SHANK1 CABIN1 ITGA1 MAGOH LRRC45 DRC8 NFE2L3 USP2 APLNR ARC GPRC5C PIM1 KIF4B ZEB2 SLC6A1 DNAJC19 LMX1B RSL1D1 LIN37 DNAJB5 DUSP16 AKAP8L BTBD16 PAPOLA TENT5A WBP1L NDUFA6 TNFAIP1 OS9 COP1 EHF DCAF11 SOCS1 GPR142 SLC7A5 DDC BAIAP2L2 SPDYE1 UMPS KCNMA1 TFCP2L1 ASS1 GOLPH3L GRSF1 BDKRB2 ZMYND11 COQ10B TSKU STOML3 SSTR2 LDLRAD3 CALM2 TYW3 RABL3 PEX16 NEUROD1 FREM2 MFRP PI15 APIP ATF6 PDCD6IP AQP4 PFKFB4 ARID4B ST3GAL5 JARID2 EML4 RTN4 XYLT1 DSCAM TSHZ2 ZCCHC2 TBCEL GINS4 PCSK1 RGS9 KSR1 LRPPRC BLK ITPRIP USP38 FAT3 MDC1 TBC1D17 FBXO11 ZNF143 TRIP10 MAFF KALRN MTUS1 FAM90A1 KCNA3 CIC CEP170 TOX4 ILF3 ATP6AP2 HIPK3 ATP23 NKX2-2 E4F1 RNF187 OPA3 RPS24 ZNRF4 COA8 SNCA RSAD2 ISX NPTX2 STX2 NEU1 IRX2 ADCK1 SEPTIN9 DLST DYRK2 SCN8A ZNF12 GOLGB1 SIN3A GLYATL1 SLX1A OR2T2 SLC45A1 WBP2 TMEM45B TMEM74B PDZD8 NDUFAF6 POLR3A SELENOI RAB35 TMEM132C CCZ1B BICDL1 NUBP2 NRP1 PPP1R3A DBNL CYP2J2 PRKCSH TFEC GRIK4 ERBB4 FAT2 STIP1 C1orf174 TSR3 FRMPD2 PCDH9 SLC16A8 TRIT1 NBPF15 SRGAP2B PARP3 PPM1B KLF3 BOLA2B ASIC2 TXLNG NID1 RDX MED29 SPAG9 KCNJ11 TOB2 CHIT1 USHBP1 RSU1 CRISPLD1 HDGFL2 AP3D1 JOSD2 GOLGA5 ELOC PRR14 HSD17B7 USF1 CHN1 COX10 UNC13D KAT7 TRIM9 COL22A1 KCNE4 MAP1LC3B NR2C1 GET3 SPAG16 SPACA1 ANAPC15 TLL1 DIP2C PRELID3B ACTR2 ROBO1 GNAO1 CHD7 SCG2 NEK2 RFC3 MTMR4 LOC102724197 GSE1 TOX2 CAPZB PHTF2 SLC9D1 ZNF322 KAT2B NSUN6 DCC ODAD3 NAIF1 CCDC9 COMP TXNRD2 PBX1 SLC36A1 ANKRD11 NFYA DIAPH1 FAM185A LAMP1 GPR20 GAP43 CPE CNGA4 BAIAP3 COPZ1 SUFU RHOU PCBP3 UVRAG TOX3 CADM1 SGCD GARIN6 IL6 PPP1R10 SLC19A1 TPO SDR39U1 SLC16A2 KCNQ2 JADE1 SEC14L5 NUAK2 NECAB3 DRC3 MRPS18B FOXN2 SOX2 CENPX AMER3 ZNF195 ZBTB7C BTG2 SETD3 GATA4 LGALS9 CHST9 KATNB1 TRA2B PRKAG2 GADD45G DNAJA2 RYBP EIF3L GPM6A HEATR5B ZBTB5 FARP2 CYP11A1 ZNF532 TOX SLC25A19 SPAG7 NPAS3 QTMAN PHLDA1 FER1L6 TYW1B TMEM116 YTHDF3 KAT6B HSPB8 THY1 GARNL3 XPC UBE2E3 ABHD8 TTLL6 ACTN3 CACNA1E TMEM61 NLK ARHGAP22 ACTL6A ZNF564 TRMT9B DPPA2 ADCY2 PSMB7 ZNF331 NUCKS1 TMEM164 FKBP4 CDNF CALM1 SLC18A2 CWC22 RAPGEF1 CMTM8 RADX ZC3H12C MED30 MPV17L2 CLEC4G PRADC1 ZMIZ1 ERF PLAUR PPME1 LRCH4 POLR2J2 PITRM1 NAA11 CPA1 BOD1L2 NEURL1B OLFML2B FABP2 ADAMTS7 RUNX1T1 KAZN SRSF5 CDKN3 NCBP3 HS3ST3B1 ULK4 PMS2 COTL1 KIT HAPSTR1 ZKSCAN1 YBX1 RPL38 HBP1 PPIF ZNF682 PELI2 DIPK2B NEURL1 SORBS2 TOGARAM1 CKS2 MOB1B FAM135B AP2A1 VWC2L RANBP3 PRMT1 SOX11 DPYD CSNK1G3 TMEM65 CPA5 CYTH2 GAD2 SUSD2 SLC35B1 MTX2 PRICKLE2 TBC1D2 SARAF SETBP1 LDLRAP1 TUBB ZNF444 FAXC QDPR BAMBI FLRT2 PWWP2A TESK2 TSPAN5 ATG9A ASXL3 EVI5L H3-7 GPD1L AREL1 ELP4 SOX4 SPATA2 PTTG2 AKT1S1 RASGRP1 MEX3C PRR11 TINAGL1 ZBTB20 CHRNB4 SRFBP1 COX7A2L TMEM60 CLHC1 SHC2 TENT4A CNIH3 RUMY1 RAB5B RELL1 RNF5 RRAS PLB1 TRIML1 ARHGEF7 CLMP GTF2E1 PPIAL4H AURKAIP1 TMX2 MGAT4A ATP2B4 MCM3 NMT1 PAIP2B ERG TRPV2 CEL SULT1C3 RINL GOLM1 KCND3 ATOX1 DUSP10 GADL1 SIAH2 VMAC SHOC2 UQCRFS1 COL3A1 DOK3 TRAK1 CLEC4M CROCC EMSY ZCCHC13 ACOT8 GRID2 PCMTD1 HEPACAM2 NOL4 SLC25A25 SLC4A8 OPRK1 SLC66A1 SSTR5 TOMM20 ZNF608 SMAD9 TNR ANKHD1-EIF4EBP3 CHRNA1 NFIC KHSRP NECTIN1 NUMB PLA2G6 GPR39 ADH7 TMEM176B PTPRS MYH9 GPR52 FGD6 TIMM44 INTS4 MAN1A1 HMCN2 AGAP9 TNNI3K ST6GALNAC5 SOX1 TOM1L2 MAML3 VRK1 TMBIM6 SLC51B KLHL29 TXNDC9 CLTA CENPC TRMT10A APAF1 DCTN4 RPL18A FTCD KLHL2 SERTAD3 C11orf87 TFDP1 TSSK3 SF1 ELMO1 YJU2B RNF128 IMPG1 RP2 DPF1 OPCML ZBTB18 NPIPA7 DLG5 FHIP1B PTMS GSK3B SEMA6D CNOT3 ADA2 LRRTM4 KANK1 GLT8D2 ZNF236 CIBAR2 PGRMC2 GABBR2 BRD2 SEC23A CMTM7 LMX1A SCN5A ANP32A ART5 DCAF7 TMEM131 NMUR2 PROK2 PIM2 EIF5B RASL11A FTO CCNK A3GALT2 KIZ IFNG ZNRF3 SNTA1 ERRFI1 NLRP1 STRIP1 BTC MXD1 NBPF1 SNRPA SMIM23 RCC1L RAP1GDS1 TNS3 PABPN1 CAMTA1 CLVS1 SYNGAP1 RBM23 GPR61 RGS8 WBP1 RBM15 FAM120B DDX39B CDC25B HSPA1B SYNGR4 ERLIN2 SLC8A1 DIRAS2 SH3PXD2A FBXO24 AGPAT1 GATAD2B EEA1 U2AF1L4 ETV5 CTNNA2 PTPRM PRRT1B LENG1 ARAP1 RPLP1 FCER2 TBL2 RFXAP KLHDC3 DUSP4 ZNF90 SGO1 RMI1 SP1 PAFAH2 ING1 ACTL7B MRPS30 INHBB SOX5 REG3G CAMKK1 MSRA CHRNA4 AKT2 KTN1 AP5S1 SYT13 PSMD8 TEX29 FBXL4 CUL4A AIFM3 KIF19 BCL10 FZD1 GDAP1 HEXIM2 RETREG1 ZNF687 TMEM143 UBE2QL1 TRPM1 HRH1 ALG1L2 ZNF140 DHX8 KLF13 VGLL4 NKX6-1 H2BC11 IP6K2 XRN2 TTF2 TACC2 CLEC14A SCOC DENND4A LRRIQ3 AOAH GRK6 TPGS1 G3BP1 RSPH1 MEAK7 SNRPD2 GSTO2 CLEC6A GPR6 SPMAP2 CDH26 BORCS5 C1QL1 MORF4L2 SRCAP SIRT4 CMTR1 CNOT12 RGS4 PRSS51 MDFIC HSPA8 MAD2L1 MPC1 GATAD2A SAXO4 NXPE2 GPAT3 ADAMTS15 SHQ1 GTF3A RALGDS SYT7 PDGFRA CELF3 RPS6KL1 DHX38 EEF1G NUDT4 GAREM1 KLHL28 ADAM29 GLRX ANKRD50 ETS2 ORC4 NBEA GPR137B CDC45 INSM1 FEM1A OR2T1 CHD8 ISCA1 MAP1B ZNF287 KLF1 SCN10A BRD3 TCERG1 DMRT1 TXNL4B OSBPL11 TNFSF13B FAM13A KCTD9 MON1B SMPD3 ATG9B MRPS27 CRKL PPP6R3 BMP4 HNRNPA3 PKD1L1 E2F7 DOCK5 CRYBA2 RAB11FIP4 MZT2A ICAM2 MORC1 IRF2BP2 RPL14 CACYBP FSTL4 ACTR1A PGCKA1 KLF4 TERF1 SLC14A2 ACSL4 TBXT ZNF831 DDX20 BCOR RAB4B RSPRY1 BACE2 PIGK ZNF157 SESN3 TMX1 PTP4A3 RAB2B NCS1 THUMPD2 PHF12 WDFY2 DACT3 ESYT1 TBCC PLXNA2 PSME3IP1 SSTR1 TLE4 ANKZF1 HSPA4 SOX9 XBP1

Column: mmc2.xlsx-ST3_Genes_assigned_to_peaks-Unnamed_10
Caption: Multimedia component 2
Genes (1179): ZNF138 ADAMTS9 RAP1GAP2 NEK2 FTCD HNRNPL NKX2-2 MPC1 RSPH1 PJA2 NUAK2 TMEM131 TYW3 CNGA4 TERF1 BRD2 LMX1A MTX2 FAT2 ZC3H7A AGFG2 MYO18B KANK1 SLC8B1 CDC25B RIMBP2 NDUFA6 KCTD16 RBM15 PIM2 AKT2 PLXNA2 IRX1 RAB35 PCSK1 U2AF1L4 RUMY4 FIG4 C11orf87 TIGD2 GPR20 WDFY2 TBL2 NBPF15 FREM2 AMER3 FZD1 TOMM20 FAM90A1 FBXO11 ASS1 CPA1 NPTX2 CUL4A ZNF682 POLE4 FGFR1 AOC1 GAD2 ZMIZ1 PLB1 ARL6IP6 POLR1A NOL6 PTP4A3 DDX39B FKBP4 GAREM1 GGPS1 SNTA1 SKA2 POMT2 NID1 MTUS1 TDRKH NXPE2 TP53INP1 PRSS51 SGO1 SLC9D1 TRIQK KIF16B TSHZ2 NEURL1B HBP1 NEU1 MED29 BARX2 TOX2 PRKAG2 MID1IP1 MTMR1 PHC2 NOL4 ILF3 SAXO4 KIF6 CMTR1 ARHGAP22 LRIG3 ANKRD50 MICALL1 KLF13 YBX1 PRICKLE2 TACC2 TRIR TRAK1 KCNMA1 NEURL1 USP2 SDCCAG8 LAX1 TMEM53 RNF187 TNRC6C BEND5 CLEC14A PLA2G6 NUDT4 PTPRS EML4 KLHDC3 TESK2 GSK3B ZNRF3 DOCK5 ISCA1 TTF2 KRABD4 SENP2 COPZ1 TNR AHCYL1 GLRX5 GOLGB1 NUMB OPCML MYO1F EEA1 NMT1 CORO2B ING1 RTN4 SPATA2 ATP2B4 LRCH4 DDX20 NSUN2 MORF4L2 FIGNL1 NDUFA11 TOR2A MAFF FOXN2 BLOC1S3 HIPK3 CLEC16A THSD4 ADCK1 DYRK2 SPATC1L RFXAP RNF8 VAV3 CDH22 QPCTL ERMARD CAMTA1 PAFAH2 PDLIM7 PSMB7 SLC25A25 RBM23 PPP1R10 IER5 SLC7A4 KAZN YJU2B RSPRY1 ITPRIP SLC14A2 TNS3 RELL1 PTPRM MBP MOB1B ATG7 GSK3A ATP6AP2 ATP2B1 CDC45 GPD1L FBXO25 MPND ST18 VGLL4 SOX11 C1QL3 SAMD9L RRP9 CCL2 TRMT10A ANKRD11 NFE2L3 BTBD16 SEC14L5 MRPS27 NLRP1 PKD1L1 SORBS2 KAT6B SH3PXD2B FER1L6 CSNK1G3 TUBB TMEM132C ANKZF1 PTER NFKBIL1 CIC HS3ST3B1 TPRA1 RAB4B DIAPH1 ATG9B TBCEL TMED1 GARNL3 CADM1 MLXIPL NSUN6 TOM1L2 BLK PRDM11 ARC ZNF195 GPATCH11 MYADM PIK3C3 PPP1CB SLC35B1 RUNX1T1 KPNA6 GRID2 PRR14 DIRAS2 ADARB2 FSTL4 DDA1 LARS1 SEZ6L ALDH6A1 KCNK16 ARHGAP27 HEXIM2 CD83 ESYT1 PHLDA1 CLVS1 CERKL MEA1 CIBAR2 ZBTB43 BRD3 IYD LRP8 KALRN BAIAP3 GLYATL1 STX2 ACTR1A MRPS30 MYO10 ABCG8 GATAD2A DENND4A LRRTM4 CCDC91 ATG9A TOB1 CENPC ABCB8 TCERG1 ORC4 LRRC32 ACSL4 COMMD9 LY6K CD40 TMUB2 PDLIM3 MAML3 FEM1A CECR2 CXXC1 ZNF322 CACYBP PPME1 ADAMTS15 KIT GRIA1 SCOC SMAD9 RCC1L SUGP1 NECAB3 ZNF140 FMNL1 GNRH1 CALM1 PARP3 BICD1 MYCL FUBP3 SLC36A1 SRRM4 PLAUR FOXA2 CROCC KATNB1 CAPN9 DUSP4 ZNF596 SHKBP1 RFX3 ANKHD1 AUTS2 SPTBN4 SHC2 SPDYE1 XPC GTF2E1 SESN3 TMEM39B SMIM30 NFATC2 RINL PPL RPS6KA2 NUBP2 JUP CNOT1 TRAPPC6A RPL18A MBD5 KAT2B MYH9 TEX29 PPP2R1A IMMP1L MAP3K3 PAX1 ACTL6A UVRAG FBXO24 CFAP65 SIN3A DCAF7 EXOC4 KCTD9 CCT7 LRRIQ3 IFT27 HCFC2 TLE3 PER1 AFG3L2 INSM1 ZFAND4 PCDHGC5 C1orf174 HSPA8 SLC45A1 PCM1 BPGM TNFAIP1 BTG2 AQP4 COLEC11 SYT3 CHD1 SELENOI SERTAD3 KMT5C INTS4 PPP1R14C BDKRB2 AP3D1 ATP6V1G2 ASIC2 KDM6B ABCC8 SERINC2 CLMP RAB11A UMPS BCOR JOSD2 UQCRFS1 MRPL34 ANGPT2 USP1 TFEC CYP11A1 CPE KLHL2 PDGFRA IRF2BP2 TBC1D17 SOX1 FAR2 GPT2 ATF6 NRL LRP1B BAIAP2L1 PDZD8 SH2D3C DCC SOX2 KCNA3 RRM2B CLHC1 CELF4 DNAJB5 RGS16 TMEM164 UNC13D SLC25A42 CRYBA2 IFT20 KCNB2 FTO DLST RRAS RAB2B PBX1 FBXO31 NRP1 AOAH TOX4 TFDP1 DCAF11 CEL ROBO1 TMEM60 AP2A1 CKS2 DNM2 HAPSTR1 TLL1 TMEM132B IMPG1 PAX4 PIM1 ZNF236 HMCN2 CARD8 SIX5 HSD17B7 TOX AKAP8L WDR26 PPM1B NFATC2IP SMAD2 KIF26B GRIK4 CHGA TSKS AXIN2 ICAM2 TMEM205 GOLGA5 ARID4A KCNJ11 DACT3 LRRC45 KHSRP TSPAN5 SYNGR4 CMTM8 SLC39A11 SLC16A2 TXNDC9 CHRNA4 STOML3 SUSD2 APBB1IP TMEM51 SUFU SPRED2 KRR1 GLI2 PSMD8 FBXL19 FBXO46 TTLL6 PTBP2 GPAT4 HSPA4 SETD3 COX7A2L E4F1 ZBTB7C VRK1 APAF1 PHF12 FOXA1 FHIP1B COQ10B CDK17 APLNR ZNF532 SARAF ZNF703 NETO1 C2CD4C BCL10 ZBTB8B TMEM45B NEUROD1 NMUR2 NR2C1 LRP5 DLG5 KLHL28 ARL4D KCNK9 MON1B SLC6A6 ARGLU1 GATAD2B COPE DRC8 CHD7 ANKHD1-EIF4EBP3 PCDH9 EIF3L SMPD3 CSTF3 MAGOH SLC25A19 VMAC RDX CELF5 GSE1 CUTA LDB2 TOB2 CALM2 DIP2C YPEL2 RPS19BP1 LRPPRC COL6A5 GINS4 SNRPD2 OPA3 C2CD3 ACTN3 CDKN3 PMS2 CLPB JADE3 ZNF484 SRSF5 NBEA ZNF414 TRPV2 TMEM143 PAF1 CDK14 TMBIM6 SARDH RFX1 SLC30A8 CNOT3 PRELID3B ZKSCAN1 KLC1 CRISPLD1 MTFP1 COL22A1 RUMY1 CDH18 PRPH2 RETREG1 PSMB1 ZNF90 KAT7 MGST2 PLXNA1 KLHL29 ST6GALNAC5 ADGRB1 BMP4 VAV2 FBXW11 COX10 SDK2 AP5S1 RPL38 GLYATL2 ZNF331 ULK4 SNCA TMEM184B RPS24 PELI2 MARCKS THY1 CCDC88B SEC23A CDKAL1 RALGAPA2 PDE2A TMEM176B LRRTM1 BICDL1 WSCD1 ZBTB20 BBIP1 PLA2G1B DSCAM TECR PCLO STXBP2 LIN52 MBOAT7 SOX9 GPM6A DPF1 HNRNPUL1 TNFRSF11A NBPF1 MGAT4A OPRK1 NR2E3 TYW1B ATP6V1H ARRDC4 DPYD FAXC TOMM40 TBCC GOLPH3L VWA3B TAC1 CELF3 SLC25A17 GADL1 HNRNPA3 ZNF12 CDH26 PGRMC2 AGT PHTF2 SRGAP2C GRK6 KIF19 KLF4 PWWP2A KLHL14 SHANK1 PROK2 RAPGEF1 ZNF280B SETBP1 ERBB4 BSND NEMP1 PPP1R3A CACNB2 NECAP2 IL15 HRH1 PAIP2B ABHD8 TIMM44 PI15 ETNK1 CISD1 RSU1 TP53I11 TFCP2L1 PABPN1 CCDC61 MPV17L2 ATP9A CABIN1 AMIGO1 MXD1 RPL14 ASXL3 EFEMP1 EEF2KMT TXLNG OTUD5 PRKCSH TRIT1 GLIS3 IRX5 KIAA1328 ANAPC15 HDGFL2 SPAG9 KCNQ2 BTBD17 ZBTB18 RHOU MRPS18B GPR6 CYTH2 BOLA2B KIZ CCDC85C CPA5 SRGAP2 THBS1 MDFIC QTMAN CACNA1A CEP170 EIF5B XYLT1 TNFSF13B LAMP1 GAP43 STIP1 GLT8D2 ALG1L2 TOX3 ART5 GPR108 CCZ1 E2F3 USP38 TPGS1 TRA2B CBFA2T2 FOXP1 SH3PXD2A SYNGAP1 LIN37 ZSWIM3 DCTN4 NDUFAF6 FAM120B GTPBP1 SLC6A1 SNRPA ZNF608 HEATR5B ERG CAMKK1 IRX4 CCZ1B DERL3 FGD2 CHRNB4 FMNL2 SYT7 GOLM1 SLC18A2 COL3A1 SCAF1 NCBP3 SLC5A7 LMX1B TINAGL1 AIFM3 YTHDF3 ADCY2 KLF3 SOX4 RALGDS SGCD NAV3 SHQ1 RMI1 CCSER2 RPS6KL1 ERP29 PITRM1 DMRT1 SCN8A ABHD13 AGPAT1 TMEM61 AREL1 TLE1 SEC11C CD99L2 KLHL26 CADPS CASK CACNA2D1 NFIC DRC3 SLC8A1 GNAO1 SLC51B DLL1 MAN1A1 CNIH3 CMTM7 SUSD6 E2F7 RUMY3 ZC3H12C CTSF QDPR TLE4 KLHDC4 DHX38 MMP16 NAIF1 CTNNA2 ITGA4 PPP6R3 TTC7B THUMPD2 CADM4 RP2 G3BP1 GDAP1 CLTA ARHGEF7 RNF5 SRCAP NRXN3 TSEN34 MEX3C NFYA ABHD17B BBS12 OARD1 AURKAIP1 ARMC9 SSTR1 CENPX RANBP3 ELP4 ODAD3 SLC4A8 BTC XRN2 STT3A ETV5 ZNF687 DLC1 SP2 MRPL58 UBE2E3 DNAJC19 NEUROG3 ERLIN2 RUMY2 SIRT4 BORCS5 MSANTD4 MAP3K14 DDX49 IPMK CNOT12 ADA2 MCHR1 CWC22 TSR3 SHOC2 DUSP10 RPGRIP1L MMACHC YKT6 IRX3 MTMR4 ELK3 SLC2A8 SERTAD1 ELL GPAT3 NTNG1 CHST9 OS9 STRIP1 RGS9 SIAH2 CAPZB RGS8 DUSP16 CAPS PDGFRL IRX2 GPR148 STAP2 RFC3 TMX2 SRFBP1 ZBTB5 TMEM65 EGLN3 STAM2 FAM135B AREG GTF3A LTBP2 CRTC1 C14orf132 WBP2 PEX16 EMSY RYBP TBC1D2 BOD1 RHEB STXBP5L REG3G KCND3 IP6K2 LARGE2 PAQR3 RAB5B FDXR JADE1 AZGP1 CLEC4G SIPA1L2 DOK3 NUCKS1 OSBP HNRNPC GPR39 BABAM1 RABL3 TACC1 RASL11A RPS6KA5 FAM185A TRIM9 NSMAF ITGA1 TXNRD2 RAB12 GATA4 PRMT1 KTN1 HSPB8 MVB12B CALCOCO1 HSPA1B SLC19A1 GSTO2 TMX1 ATP23 SSTR5 KLF1 EXOC7 MED19 PGCKA1 ZNF287 KIF4B SNX19 CDCA2 ERRFI1 DACH1 STMN1 COTL1 NBPF12 FGD4 TPCN1 SEMA6D GCK LRRC53 EVI5L CRKL PDE5A BTG1 SLC16A8 DBNL CACNA1C EPHA4 TRIP10 IL6 NCS1 H2BC11 LRGUK SIPA1L3 KCNE4 BAIAP2L2 GPRC5C AACS ELMO1 MZT2A MAP3K11 AKT1S1 ST3GAL5 CCNK PTMS FRMPD2 LGALS9 SCN5A CCDC9 ZNF564 MCM3 CCDC146 ANP32A NECTIN1 GLRX ISX RPLP1 SF1 AGAP9 DPPA2 ZNF831 B3GNT7 SRGAP2B ARID4B PXDN GPR61 MAP1B LDLRAP1 EIF2AK3 CYP2J2 MED30 ERN1 GADD45G GFRA1 PARD3 BAMBI PFKP FAM13A ENOX2 PTGES2 SYT13 APIP NAP1L5 RGS4 SPAG16 GPR63 CDKL1 WDR7 DHX8 ATOX1 OSBPL11 PCNX3 RASGRP1 SP1 KLHDC8A RAB11FIP4 FAM184A MSRA OLFML2B TACR1 FARP2 EHF PDCD6IP STT3B INHBB TMEM70 NEK6 BICD2 ZNF444 RSL1D1 STXBP1 USF1 TXNL4B YPEL5 TOMM7 WBP1L ZFP64 INPP4B HEPACAM2 PCBP3 GCDH ACOT8 TMEM116 GPR137B JARID2 LDLRAD3 PIGK MYL7 GPR142 PSME3IP1 MCPH1 ACTR2 PAPOLA SLC7A5 CHD8 CHRNA1 FBXL4 ZNF157 BACE2 TSKU AKIRIN2 DDC CHN1 CFAP157 JPH2 COPRS FRMD4A USP11 ATAD2B DNAJA2 MAD2L1 ELOC GRSF1 ERF PPIF SLC15A4 POLR3A SOX5 ELL2 ADAMTS7 MDC1 CACNA1E UBE2QL1 PDE10A CLDN5 ARAP1 SOCS1 USHBP1 NKX6-1 SLC28A3 ANGPTL2 CCDC33 SSTR2 GULP1 TOGARAM1 CDNF PSCA PTS C1QL1 FAT3 LENG1 RPS11 EPCAM KSR1 HS3ST3A1 ARVCF FGD6 PCMTD1 SDR39U1 FLRT2 FAT4 MAP1LC3B TBC1D10B SPSB3 TMEM74B WBP1 MYL11 NLK RAP1GDS1 SCG2 ZCCHC2 ETS2 GABBR2 RNF128 SLC44A3 XBP1 PRR11 DISC1 ZMYND11 NPAS3 NFE2L1 RSAD2 ZNF143 PRADC1 MEGF8 CNN3 CASTOR2 PFKFB4 SYNPR MSMO1 SDHAF3 ZEB2 TPO SPAG7
